Source: Rummagene, which extracts columns of genes from supplementary tables. Genes are given as human symbols even where the study used another organism, and not in the table's order.

Genes (282): NREP, ST6GALNAC2, CDV3, TCEAL1, CX3CL1, SREBF1, ATP6AP1, MYB, SAR1B, MMP1, KIT, ATP5MC1, KIF13B, STAT1, CLDN3, RFC4, DYRK4, FADD, GSTP1, CDC6, LRBA, INSM1, WDR26, CD4, OSTF1, FGF12, GSTM3, H2AZ2, TGFBR3, KCTD15, TOP2A, CD59, CXCL9, ESR1, ASF1A, AMFR, CP, MYO6, CENPF, INPP4B, FIG4, GPSM1, SKP1, TOPBP1, CDKN2D, DAZAP2, KRT13, CTNNA1, FAM120A, TLR5, SOD2, ARF1, BUB3, PDCD10, KDELR2, UCHL1, ETFA, TMEM126A, CKS2, GSTT1, FUCA1, HINT1, EPOR, CYC1, KRT18, SOX9, TRIM24, HTATIP2, RPA3, GART, PHB2, RBM8A, CLTC, GSTK1, PDCD4, IDH2, PAPSS2, CFB, S1PR2, LYN, DNAJC12, YIF1A, PEX1, TCF3, ADIRF, NDUFB5, DUSP4, NLRP2, PLOD1, MXI1, SRPK1, BIRC5, TP53BP2, CENPE, AKAP1, GTPBP4, WNK1, PCLAF, DUSP6, CHI3L2, AURKA, FABP7, TFRC, FKBP11, AGO2, ARL6IP1, STARD3NL, CDH3, MUC1, PTTG1, EXOSC9, HIPK2, SYNGR1, MAD2L1, CES2, STX3, PPFIBP2, ENAH, PHYH, CCNG2, ZBTB4, N4BP2L2, IGBP1, CD38, BAG4, BRCA1, NMI, POLB, PIGT, PUM3, HOXB6, PDCD5, SDC1, ACSL3, PSMC6, PTPRF, CEBPG, TOP2B, GLG1, BMP7, RCC1, CST6, CKS1B, PDHA1, IFI6, ZNF24, SEMA3B, COX5A, XBP1, BKGD, CD58, IFI30, CDC123, GATA3, PAXIP1, CASP7, UTP18, FOXC1, FUBP1, FUT8, RAB3IP, PPP2R5A, PCM1, CASP1, KAT6A, CHI3L1, C4A, ITGB4, LRP8, POPDC2, SLC25A5, GALE, FAM3C, LAMA3, PCNA, ABCC3, FAM3B, ISG15, SSR4, FBL, CLDN4, SOX4, SMAD2, AK2, TARBP1, ACOX2, NINJ1, PSMA3, SFRP1, MMP7, TSG101, SEC61G, MTHFD1, GSE1, FANCA, SLC39A6, NDUFA7, MCM3, RCAN3, PEG10, RBX1, ERBB2, MS4A1, BTF3, CDH1, MFAP2, TRAF4, NRIP1, PDIA4, ZFHX4, CLGN, IRF9, PGM1, RABEP1, SLC13A3, H3-3B, LSM1, PPOX, CDKN3, TCF7L2, CSE1L, MAPK8IP2, FOLR1, RCAN1, CASP3, PRKACB, CSRP2, BUB1, MYBL2, FEM1B, TTLL4, ECHDC1, ISG20, MSH3, NHERF1, ARNT2, IGFBP2, RRAGA, NME1, PRKCI, MIS18A, NME2, H1-0, PRIM2, CSK, EPHX2, CCNH, PPIF, PISD, HDAC2, EXT2, PRNP, IFITM1, SEMA3C, ARPC1B, STK24, RBBP8, PRAME, GDI2, ARHGDIB, AHCYL1, ID4, PARD6A, RPL11, PTPRN2, SGCD, CD3D, CHAF1B, WWP2, VPS33A, AGAP3, SQOR, GATM, GRB7, IMPA2, BIRC2, SNRPB2, SNRPD1, PCBP2, NFIB, BLVRA, IL13RA1
Column: gb-2007-8-10-r214-S15.txt--UG_Symbol
Caption: shows a model-based discriminant analysis for Basal-like and Luminal A tumors. Additional data file **15**  Additional data file 15Intrinsic genes, probe sets (single sample predictor)  Click here for file

Genes (246): DYRK4, FOXC1, SOD2, PTTG1, SLC39A6, CFB, CXCL9, ZFHX4, IFITM1, LRP8, H2AZ2, GSTP1, CP, RBM8A, BUB1, INSM1, HIPK2, CHI3L2, KIF13B, GSTK1, MFAP2, NLRP2, PRAME, IMPA2, MXI1, ASF1A, RBX1, GLG1, GSTM3, ZBTB4, PRIM2, EPOR, CYC1, TCEAL1, TRAF4, SQOR, OSTF1, XBP1, H1-0, KAT6A, CD3D, AMFR, CD58, TARBP1, ARF1, MAD2L1, BMP7, CSRP2, ID4, FGF12, BUB3, RRAGA, PSMA3, PTPRF, CLTC, GTPBP4, SOX4, STARD3NL, PUM3, ACOX2, CBR4, ECHDC1, SEMA3C, TRIM24, ARNT2, MCM3, DNAJC12, RCAN3, PDCD5, PRKACB, CASP7, PGM1, GDI2, GALE, TGFBR3, TMEM126A, SNRPD1, UBE2Z, MMP1, ITGB4, PHB2, ETFA, NDUFA7, TTLL4, PPFIBP2, BIRC2, ST6GALNAC2, SAR1B, FUCA1, SEC61G, LAMA3, PSMC6, CDV3, MSH3, BLVRA, SNRPB2, SGCD, SYT17, NMI, COX5A, INPP4B, PDHA1, KIT, NINJ1, PDIA4, RABEP1, FEM1B, CCNH, TOP2A, SOX9, LSM1, CKS2, GSE1, FAM222B, IGFBP2, RCAN1, PRNP, HOXB6, DAZAP2, GATA3, LYN, TLR5, CES2, SMAD2, CX3CL1, FAM3C, PAPSS2, IRF9, BKGD, STAT1, KRT18, TTLL12, GRB7, TCF7L2, ACSL3, POLB, SSR4, N4BP2L2, GART, RPA3, MTHFD1, SFRP1, CLDN4, ARPC1B, SREBF1, DUSP4, NME1, ISG15, MS4A1, CST6, CDH3, EXT2, CDH1, PRKCI, MIS18A, AK2, CDKN2D, AGO2, PCLAF, RAB3IP, NDUFB5, NREP, PARD6A, TFRC, CASP3, RBBP8, KRT13, MAPK8IP2, PCBP2, FUBP1, H3-3B, CHI3L1, PCNA, CDC6, NRIP1, MYO6, WWP2, ESR1, ISG20, TOP2B, PCM1, SYNGR1, TOPBP1, UCHL1, ENAH, TSG101, MYBL2, BRCA1, CD4, AKAP1, CASP1, WDR26, CD38, SLC13A3, EPHX2, ABCC3, FBL, PPP2R5A, TP53BP2, CDKN3, MMP7, DNMT1, KCTD15, MUC1, FIG4, IL13RA1, HINT1, DUSP6, WNK1, CSE1L, NHERF1, PTGER3, SKP1, ARHGDIB, FAM3B, FADD, FOLR1, PDCD4, ZNF24, PEG10, CSK, PHYH, FUT8, IGBP1, CTNNA1, CEBPG, CLDN3, PDCD10, GPSM1, RFC4, SDC1, IDH2, CENPE, CENPF, PTPRN2, HDAC2, FABP7, SRPK1, EXOSC9, AHCYL1, GATM, BAG4, CHAF1B, HTATIP2, PPIF, PPOX
Column: gb-2007-8-10-r214-S15.txt--Illumina_Symbol

Genes (130): DNM2, TLE3, CALCR, LIN7A, RASSF3, PRKCA, LMBRD2, GATAD2A, UCKL1, HUWE1, SKA2, CTDSP2, IGL, GABRE, SEMA3F, NOS1AP, MYH7B, ASH1L, MED13L, HTR2C, CTDSPL, RCL1, STRBP, XKR6, CHM, SREBF2, COPZ1, MEGF6, PANK3, FOCAD, PDE2A, EGFL7, ITCH, SLIT2, ARPP21, SREBF1, ZRANB2, VPS39, TANGO2, CTDSP1, ARL15, SLC25A13, MYH7, MEST, PTPRN2, PANK2, SEC24B, FAM184A, FSTL1, CFAP43, AVL9, PDE4D, IGF2, TMEM258, WDR82, ATAD2, COL27A1, GRM8, KIAA1217, TNIK, NCF1, EHMT1, ZNF141, DAPK3, AKT2, ZNRF2, SUPT3H, TMEM245, STRN3, CCPG1, R3HDM1, SRSF2, GPC1, WIPI1, ARRB1, EML2, BIRC6, FBXL18, SND1, HOXC6, SGCZ, PTK2, C3orf52, CPE, SSH1, AOPEP, UGT8, PANK1, CHRM2, DALRD3, DDIT3, DENND1A, GULP1, GABRA3, SH3TC2, LMTK1, GRID1, EPCAM, FUT8, PTPRN, SMC4, SLIT3, ABLIM2, NSRP1, NFYC, FGF13, ASTN1, RTCA, EVL, SEMA4G, RNF130, TUFT1, GIPR, PLEC, PRKG1, UBAC2, TRPM1, ZFR, COPZ2, TLN2, WWP2, TRPM3, SCD5, TNKS, MCM7, PPARGC1B, SVIL, HNRNPK, LPP, TMEM164
Column: gb-2007-8-10-r214-S17.txt--Hostgene_UniGeneSymbol_Build192
Caption: (single sample predictor). Additional data file 16 lists spatial miRNA clusters, additional data file **17**  Additional data file 17Host gene coordinates of intragenic miRNAs  Click here for file

Genes (271): IL13RA1, FOLR1, TRIM24, CASP7, FAM3B, PEX1, SALL2, H1-0, MSH3, SLC25A5, SMAD2, C4A, CENPE, KIT, AGO2, LYN, PDCD5, ATP6AP1, SREBF1, DYRK4, NREP, GPSM1, NINJ1, VPS33A, TFF3, PPP2R5A, GSTM3, ITGB4, PISD, FIG4, ABCC3, LAMA3, CD58, CSK, KRT18, TGFBR3, RCAN1, MYO6, SEMA3B, CHI3L1, SOX9, ASF1A, BMP7, DNMT1, WWP2, ID4, STX3, IGBP1, PCNA, STARD3NL, MAPK8IP2, GPSM2, CBR4, GRB7, KDELR2, SNRPD1, TOP2A, STAT1, SEMA3C, EPOR, CHI3L2, SOD2, GSTT1, ARHGDIB, HIPK2, MTHFD1, OSTF1, CDKN2D, MUC1, POLB, H3-3B, SLC39A6, MXI1, BLOC1S6, ST6GALNAC2, ESR1, FBL, UBE2Z, RRAGA, PUM3, ZNF24, NRIP1, EXOSC9, GSTP1, ZBTB4, LSM1, CKS2, MMP7, CCNH, CDH1, NMI, COX5A, HDAC2, FUBP1, PLOD1, TFRC, FUT8, SRPK1, ISG15, ACOX2, BKGD, IFITM1, NDUFB5, CTNNA1, MS4A1, PPOX, ECHDC1, TOP2B, BTF3, ARNT2, IDH2, UCHL1, NLRP2, LRP8, HTATIP2, PAXIP1, CDC6, CDH3, CD38, SDC1, SYNGR1, MIS18A, PRKCI, RPL11, BIRC5, H2AZ2, AKAP1, BLVRA, PDIA4, CLTC, TCEAL1, WDR26, PRAME, ARPC1B, ATP5MC1, PRKACB, BRCA1, MYBL2, TSG101, TYMS, CEBPG, PHYH, GATM, GALE, NME1, CHAF1B, PCBP2, RPA3, PTPRF, KIF13B, RBBP8, PCM1, GDI2, CFB, RBM8A, AHCYL1, CYC1, LRBA, LFNG, NHERF1, ARL6IP1, IRF9, ETFA, FADD, WNK1, CDKN3, TCF3, CST6, NDUFA7, CX3CL1, IGFBP2, CXCL9, FANCA, GLG1, PSMC6, PDCD4, MYB, AMFR, FAM3C, PTTG1, FAM222B, SOX4, RFC4, TP53BP2, CSRP2, ADIRF, AURKA, MMP1, ERBB2, TARBP1, INSM1, KRT13, FOXC1, RCC1, PHB2, CDC123, SKP1, ISG20, CP, CASP3, NFIB, CD59, GSE1, MFAP2, PGM1, INPP4B, PIGT, CRABP1, SSR4, GATA3, HINT1, MAD2L1, N4BP2L2, DAZAP2, TRAF4, PDCD10, KAT6A, EXT2, PRNP, CD4, CSE1L, CKS1B, PTGER3, FAM120A, FGF12, PTPRN2, ARF1, CCNG2, PRIM2, XBP1, SGCD, IFI6, DUSP6, HOXB6, ENAH, NME2, GSTK1, IFI30, MCM3, TTLL4, SNRPB2, PEG10, PPIF, PCLAF, BIRC2, FUCA1, CES2, YIF1A, SEC61G, ACSL3, CENPF, SFRP1, PSMA3, TOPBP1, GART, TTLL12, UTP18, CD3D, FABP7, SAR1B, TCF7L2, BUB3, PDHA1, DUSP4, RBX1, RAB3A, EPHX2, CDV3, RABEP1, STK24, CASP1
Column: gb-2007-8-10-r214-S19.txt--Symbol
Caption: 18 associations between individual miRNAs, molecular tumor subtypes and clinicopathological factors. Additional data file **19**  Additional data file 19Intrinsic genes, probe sets (model-based discriminant analysis)  Click here for file

Genes (266): NINJ1, KIF13B, CST6, PPOX, STARD3NL, BKGD, CDC123, ACSL3, XBP1, SOX4, FOLR1, KRT18, WNK1, GLG1, KRT13, TSG101, RFC4, IGBP1, ISG15, SMAD2, MAPK8IP2, ERBB2, FANCA, NDUFA7, UCHL1, TYMS, ATP6AP1, MCM3, ISG20, PTTG1, RBBP8, TOP2A, CSK, TCF7L2, CENPF, TCF3, AGO2, ARHGDIB, ARPC1B, IFITM1, PRNP, CD4, ABCC3, RABEP1, ID4, GART, ACOX2, TOPBP1, GSTT1, N4BP2L2, MIS18A, FBL, TARBP1, NME2, BIRC2, HDAC2, EPHX2, PTPRF, GDI2, SEMA3B, SKP1, HIPK2, TRIM24, CD58, TRAF4, PDCD5, C4A, COX5A, CCNG2, PDCD4, SLC39A6, CHI3L1, RPL11, WWP2, ZBTB4, LFNG, SLC25A5, NREP, DUSP4, CSRP2, FUBP1, RRAGA, SSR4, SGCD, CDC6, MTHFD1, IL13RA1, DAZAP2, FIG4, CASP7, CDKN3, CDH3, CKS2, H2AZ2, PTPRN2, VPS33A, SEC61G, CKS1B, KAT6A, PRKCI, PGM1, TFRC, CES2, PLOD1, CCNH, GPSM1, OSTF1, NME1, RBM8A, EXT2, SALL2, H1-0, TFF3, TP53BP2, SYNGR1, EPOR, BRCA1, GALE, PSMA3, MMP1, AMFR, NMI, AHCYL1, TTLL4, GATM, ARF1, BUB3, FUCA1, LRP8, ADIRF, PPP2R5A, HINT1, SOX9, MUC1, ZNF24, CASP1, CDV3, BMP7, CDH1, CTNNA1, FABP7, MS4A1, NRIP1, PCM1, MMP7, IFI6, NDUFB5, FOXC1, NFIB, PDCD10, LSM1, PCLAF, RCAN1, YIF1A, PPIF, MAD2L1, ENAH, CXCL9, TOP2B, PRKACB, PDIA4, FAM120A, ECHDC1, CDKN2D, RAB3A, IDH2, BLVRA, CD38, H3-3B, PCBP2, GATA3, AURKA, CYC1, ITGB4, EXOSC9, ST6GALNAC2, MFAP2, ARNT2, GSTK1, FADD, RCC1, INSM1, PHB2, SRPK1, CENPE, S1PR2, SAR1B, PEG10, ETFA, SQOR, MYBL2, IFI30, MYO6, SDC1, BTF3, LYN, INPP4B, CHAF1B, AKAP1, BIRC5, LAMA3, TGFBR3, STK24, CRABP1, CD59, LRBA, ARL6IP1, SNRPD1, PIGT, GSTM3, PISD, SEMA3C, GRB7, PSMC6, STX3, CSE1L, MYB, GPSM2, CASP3, FAM3C, SNRPB2, CFB, IRF9, PDHA1, PHYH, UTP18, NHERF1, SOD2, PRAME, ATP5MC1, GSE1, HOXB6, FAM3B, PEX1, DYRK4, KIT, ASF1A, POLB, NLRP2, WDR26, STAT1, CHI3L2, MXI1, PCNA, ESR1, RPA3, SREBF1, CX3CL1, CLTC, GSTP1, PUM3, CD3D, PRIM2, PAXIP1, DUSP6, FGF12, KDELR2, IGFBP2, HTATIP2, CEBPG, MSH3, RBX1, FUT8, SFRP1, CP, TCEAL1
Column: gb-2007-8-10-r214-S19.txt--UGSymbol

Paper: PMC2246288
